Paper: PMC9789624
Gene lists read by software from the paper's tables and supplementary files (Rummagene). Names were converted to human gene symbols, whatever the organism studied; row order is not kept.

Column: 12920_2022_Article_1417.pdf-3-Unnamed_0
Genes (11): GNPDA1, HPRT1, ADK, HADHB, POLD2, SHMT2, MGST1, POLE3, GOT1, ADA, ATIC
